Paper: PMC11609748
Gene lists read by software from the paper's tables and supplementary files (Rummagene). Names were converted to human gene symbols, whatever the organism studied; row order is not kept.

Column: NPR2-44-809-s001.xlsx-Supplementary_Table_1-Unnamed_16
Genes (6): ATP5PF F2 F3 F7 F8 F9
